Paper: PMC6640209
Gene lists read by software from the paper's tables and supplementary files (Rummagene). Names were converted to human gene symbols, whatever the organism studied; row order is not kept.

Column: fmicb-10-01612.nxml--Large_Subunit_50S
Caption: analyses used a concatenation of 30 conserved large and small subunit ribosomal protein sequences (**Table 2**)  Large and small subunit proteins used in this studyL1L2L3L4L5L6L10L13L14L15L18L22L23L24L29
Genes (8): RPL10, RPL24, RPL29, RPL14, RPL22, CYRIB, RPL18, RPL23
